Paper: PMC5883208
Gene lists read by software from the paper's tables and supplementary files (Rummagene). Names were converted to human gene symbols, whatever the organism studied; row order is not kept.

Column: main.nxml--Serum_factor
Caption: well as the median of these measured factors in each group are summarized in **Table 2**  Serum levels of cytokines and soluble factors in each groupIL-1betaIL-2IL-4IL-8IL-10IFN-gammaGM-CSFTNF-alphasTNFR1sTNFR2DR5
Genes (6): TNF, TNFRSF10B, IL4, IFNG, IL10, IL2
